Paper: PMC3875766
Source: Rummagene, which extracts columns of genes from supplementary tables. Genes are given as human symbols even where the study used another organism, and not in the table's order.

Column: oncotarget-04-2010-s002.xlsx-supp_table_3-Unnamed_1
Caption: broadband inhibitors of MMPs as well as by reduced glucose metabolism (Figure 1B and **Supplemental Table 1**)
Genes (179): RELA, KCTD5, FGFBP1, GJC1, GSPT1, OSMR, FDPS, GOLT1B, CEMIP2, VEGFC, MAPKAPK5, LIMA1, MAP4K4, BACH1, PDGFC, TNFRSF12A, IL13RA1, VPS37B, SLC9A1, UBA6, RBMS1, DNASE1L1, STK10, STK17A, MYH9, SMAGP, CBFB, WDR44, EHD4, RAC2, MEAK7, COLGALT1, ENC1, SYDE1, ANGEL2, ITGA6, LDHA, PLIN3, UBFD1, ABHD17A, SLC6A8, TNFAIP1, ATG7, RAP2C, UPP1, PANX1, SEC23A, GLIPR1, ANKLE2, KLF10, NOP10, CDH3, PYGL, NFYA, PIGL, PTPN3, ERCC6, P4HA1, C11orf24, ARHGEF7, DNM1L, ERO1A, PRSS8, MPZL2, ISG20, IER3, CAP1, ACLY, C2CD2, RAB11FIP5, EXT2, TDP1, TSC22D2, ARHGEF18, HMGCS1, CAB39, KBTBD2, SLC16A1, IL4R, THBS1, HYAL2, MARK1, ACTB, PLAUR, NTAN1, RIT1, AMIGO2, TPM4, TSPAN13, ALAS1, PFKL, PLOD2, CMAS, ATP13A3, ACTN1, CDCP1, IDS, ANKRD27, RGS19, SH2B3, HILPDA, CLIP4, BCKDK, TOR1B, OCEL1, IER2, DUSP6, PDIA5, MAP2K4, CLIC3, ARF4, EXOC2, NRAS, EIF2B2, OSBPL3, MAP2K3, JARID2, COL4A1, FGD6, TCP11L1, PIEZO1, HMGA2, BZW1, PFKP, GSDME, PHC2, EPB41L2, DCAF15, P2RX4, QSOX1, NUP50, CYP27B1, TPBG, ZYX, PHTF2, CALU, CUL7, SENP5, NME4, LDLR, ADIPOR2, KDELR2, TOR4A, HBEGF, SPTLC2, VKORC1, KDELR3, PKP2, PHLDA1, SAT1, ALDOC, MMD, ANXA3, SSH1, DAPK3, PTPN1, PHLDA2, TMEM40, CSNK1G2, TMEM41B, TUSC3, MCL1, PLEK2, HSF2BP, UAP1, SGPP1, GLO1, TPM2, SOWAHC, KLHL7, CRLF3, STX2, BHLHE40, GNE, DUSP5, SKIL, CIB1, ATXN1, ACTR1A

Column: oncotarget-04-2010-s002.xlsx-supp_table_3-Unnamed_2
Caption: broadband inhibitors of MMPs as well as by reduced glucose metabolism (Figure 1B and **Supplemental Table 1**)
Genes (180): RBMS1, VKORC1, PKP2, NOP10, NRAS, ABHD17A, LDHA, PLEK2, KCTD5, WDR44, NFYA, PDIA5, PYGL, KLHL7, CYP27B1, EHD4, TCP11L1, TPM4, UBFD1, KLF10, RELA, VPS37B, THBS1, EPB41L2, ITGA6, PHTF2, P4HA1, DAPK3, RAB11FIP5, HMGA2, BHLHE40, PHLDA1, SLC16A1, SYDE1, DUSP5, ACTR1A, MEAK7, ENC1, C2CD2, ZYX, TPBG, GLIPR1, JARID2, C11orf24, GOLT1B, COLGALT1, PLAUR, PIEZO1, IL13RA1, SOWAHC, HMGCS1, ALDOC, PLIN3, MYH9, PHLDA2, BCKDK, STK17A, SLC9A1, MAP2K4, TPM2, NTAN1, MAPKAPK5, QSOX1, EIF2B2, PRSS8, RIT1, SEC23A, RGS19, FDPS, TNFAIP1, SENP5, SAT1, SMAGP, ACTB, TSPAN13, CLIC3, ADIPOR2, KDELR2, NME4, HBEGF, FGFBP1, CIB1, CEMIP2, UBA6, ACLY, PFKL, CUL7, ANKRD27, CDH3, MAP2K3, PIGL, LDLR, KBTBD2, EXT2, PANX1, SGPP1, OSBPL3, UPP1, ARHGEF18, SSH1, P2RX4, ATP13A3, CSNK1G2, GSPT1, IER3, TUSC3, MARK1, RAC2, CRLF3, BZW1, TUBB3, EXOC2, CAP1, GSDME, ANGEL2, GLO1, TOR4A, CBFB, PFKP, GJC1, GNE, RAP2C, SPTLC2, CALU, IL4R, NUP50, PHC2, ATXN1, TMEM40, OSMR, FGD6, DNASE1L1, MPZL2, DCAF15, ACTN1, VEGFC, HSF2BP, PLOD2, ARHGEF7, MAP4K4, PTPN3, BACH1, KDELR3, LIMA1, ERO1A, TOR1B, ALAS1, ISG20, COL4A1, MMD, IDS, HILPDA, STX2, TNFRSF12A, AMIGO2, CAB39, ANXA3, TSC22D2, OCEL1, MCL1, ARF4, PDGFC, TDP1, ANKLE2, DUSP6, SH2B3, TMEM41B, DNM1L, ATG7, IER2, CLIP4, CMAS, PTPN1, ERCC6, HYAL2, STK10, SLC6A8, UAP1, SKIL, CDCP1
